Paper: PMC3045981
Source: Rummagene, which extracts columns of genes from supplementary tables. Genes are given as human symbols even where the study used another organism, and not in the table's order.

Column: 1471-213X-11-7.nxml--Gene_name
Caption: assay was designed (Applied Biosystems) using the sequences acquired from the GenBank database (Table **1**)  Accession number, primers and probes used for relative quantification of gene expression during gilthead sea bream ontogenic development and dietary vitamin A nutritional imbalanceRARARARGRXRBPPARAPPARBPPARGIGF1IGF2Bmp2TGFB1RBPmgpbglapCOL1A1SPP1SPARCEF1α18S
Genes (12): COL1A1, IGF1, IGF2, PPARA, PPARD, PPARG, RARA, RARG, RXRB, SPARC, SPP1, TGFB1
